Paper: PMC11061298 (part 1 of 5)
Source: Rummagene, which extracts columns of genes from supplementary tables. Genes are given as human symbols even where the study used another organism, and not in the table's order.

Column: 41467_2024_47866_MOESM1_ESM.pdf-20-Unnamed_2
Genes (9): SOCS2, IL2RA, IRAK2, YY1, YARS2, LMO2, SLC5A10, SMARCA2, CLU

Column: 41467_2024_47866_MOESM1_ESM.pdf-21-Unnamed_2
Genes (7): SV2B, CDK2AP1, MECOM, YY1, YARS2, LMO2, MEI1

Column: 41467_2024_47866_MOESM1_ESM.pdf-22-Unnamed_2
Genes (7): PCSK7, IRAK2, LMO7, GRM6, HGSNAT, AGTRAP, ROR2

Column: 41467_2024_47866_MOESM1_ESM.pdf-23-cfDNA_PB
Genes (7): C1orf87, MYCBP2, TRIM42, STN1, ABCD3, SIRPB2, GAS7

Column: 41467_2024_47866_MOESM1_ESM.pdf-23-Unnamed_2
Genes (8): EFHB, UBE2W, ACTL7B, LCP1, KSR1, IKZF1, ANAPC7, DENND1B

Column: 41467_2024_47866_MOESM1_ESM.pdf-23-Unnamed_4
Genes (7): DUSP7, GLYAT, C1orf87, PPARA, XKR9, TBX18, NLRP3

Column: 41467_2024_47866_MOESM1_ESM.pdf-24-cfDNA_PB
Genes (8): HINT3, C1orf87, LAG3, CORO1B, PACSIN2, PSCA, TRIM42, TESPA1

Column: 41467_2024_47866_MOESM1_ESM.pdf-24-Unnamed_2
Genes (7): ANKS1B, RSPO2, UNC79, CHST9, FHIT, C1orf87, C3orf80

Column: 41467_2024_47866_MOESM1_ESM.pdf-24-Unnamed_6
Genes (6): CELA1, STXBP4, HLA-DOA, SIGLEC12, C1orf87, SSBP4

Column: 41467_2024_47866_MOESM1_ESM.pdf-24-Unnamed_10
Genes (7): DR1, GNG4, CXXC5, CLINT1, TESC, GNA15, RREB1

Column: 41467_2024_47866_MOESM1_ESM.pdf-26-Unnamed_1
Genes (10): SYK, ELAVL4, ZMYND8, MFGE8, AGO2, IPO11, HAUS1, C1orf21, ABI3BP, DCLK1

Column: 41467_2024_47866_MOESM1_ESM.pdf-34-Refseq
Genes (8): ARID1A, FOCAD, CARD11, NPL, USP31, FGF8, ZNF14, FGA

Column: 41467_2024_47866_MOESM1_ESM.pdf-35-Refseq
Genes (17): SLC14A2, USP31, ZNF14, WIPI2, TTC16, CA2, FOCAD, NPL, ACP7, CARD11, SRC, EXTL1, FGA, ARID1A, FGF8, BTN2A1, GFM2

Column: 41467_2024_47866_MOESM1_ESM.pdf-36-SRC
Genes (8): TTC16, EXTL1, WIPI2, ACP7, BTN2A1, SLC14A2, CA2, GFM2

Column: 41467_2024_47866_MOESM4_ESM.xlsx-0_-_T-ALL-gene
Genes (625): RBM4, RPL24, C19orf53, TMEM258, ZNHIT1, MYBL2, SMARCA4, COX4I1, UBL5, PRDX2, SPON2, RPA3, TLE5, ADA, RNF187, CHCHD2, SCAND1, SET, PTTG1, IL32, WDR6, PDAP1, SNRPC, ATF4, CTBP1, CDK2AP2, MAZ, BRK1, NDUFB8, DNAJC7, GTF2F1, SEC61A1, STAT5B, TAGLN2, SCAI, DTYMK, PPARA, LIG1, MIF, PTPN7, CCDC124, MCM5, PTMA, NSD2, CDT1, CHAF1A, SRSF2, GNL1, RACK1, CD6, ALYREF, NDUFS6, H1-2, JUND, IDH2, EMP3, DLG1, A1BG, DNMT3A, RBBP4, RNASEH1, DDB1, PLCG2, CDKN2D, B3GNT2, MCRIP1, MRPL52, LDLR, ORAI2, BCAP31, PRMT1, POLD2, CDCA4, RHOH, H1-3, SOX4, SSR2, PPIA, HMGN1, WDR62, CRIP1, SPRY1, IP6K2, DDX39A, PXDN, ARMH1, DBN1, ZNF445, HDAC1, KRI1, AP2S1, ACADVL, EZR, MRPL16, E2F3, AIF1, GPX4, CREB3L3, EVL, NEDD8, TMA7, DNMT1, MYL6B, SUMO3, CDK5RAP3, PRRC2A, P4HB, PGD, MYO7B, RUNX1, BRD2, CD81, CSNK1E, RNASEK, ENO2, CD3E, CENPU, PTPRA, UBALD2, BEX3, SEC61G, SAP18, ZNRF1, GSTP1, HNRNPA1, MAL, ITGAE, PPP6R1, NDST3, TRA2A, CD99, NDUFB1, RABAC1, PSMD7, CKS1B, NDUFV1, BUD23, NUDT1, ZNF385D, SND1, LBH, UBE2G2, LRRC59, ATP5MC2, SAMD1, CFDP1, MYO1G, BABAM1, PSMB6, ELOVL5, PFN1, UBE2C, PDIA4, DDX39B, CCDC167, TXN, DUT, PPP4C, H3-3A, CALR, SDF2L1, USP11, SFI1, MYL6, TMED8, TRIM28, LSM2, SMIM24, FOXM1, HSP90AB1, NDUFB10, PTP4A2, COXFA4, HMGB2, WIPI2, NCAPH2, RAC1, KRT72, PTTG1IP, CALM3, RBM10, UBE2S, NASP, RALY, AIP, HMGA1, HMG20B, RAD21, KRTCAP2, UBC, TUFM, PLIN3, H1-10, CBFA2T3, TNS3, PHB2, SEPTIN6, MRPL57, CALU, PPP1CA, ABCF1, SERBP1, POLR2I, U2AF2, H1-5, KDM1A, STAT5A, ITM2A, KCNK6, MYDGF, SERTAD2, MED12L, UQCR10, NXF1, GNA15, GALNT6, METTL26, SELENOH, H2AC20, POLR2L, NAA38, RNF168, MARCKSL1, LSM7, VGLL4, COX8A, ENO1, UBB, RPLP0, APEX1, SPTAN1, CALM2, RPL10, ZNF428, XRCC6, VPS28, KHDRBS1, DYNC2I2, BUD31, PPA1, SEM1, VAT1, COPS9, NME4, DDAH2, NDUFB2, BCL7A, IRGQ, NUCB2, SF3B2, RTF1, EIF5A, NUCKS1, SMARCC1, TSPAN7, RNPS1, PPM1G, PRR11, MT2A, GPS2, LCK, HNRNPAB, FAM117A, SZRD1, RAB11B, IGFBP5, ATP6V0C, STT3B, SERINC5, OCIAD2, PA2G4, HSPA9, UQCRC1, NDUFB7, DAZAP1, PPP1R14B, ACTG1, TBCB, TUBA1B, JARID2, CCT7, HMGXB4, IGFBP2, CIB1, RPS15, SNRNP70, GANAB, NDUFS7, HNRNPM, RPL35, COPE, MAX, SNRPN, STIP1, UBE2I, FAM53C, ATP5MK, JPT1, VAMP5, GADD45GIP1, PTBP1, RPS5, SMARCD1, MLEC, CLSPN, RFWD3, TUBB, UQCR11, GNAQ, YBX1, EEF1D, RAB1B, CSNK2B, C9orf78, NDUFA7, TDG, CKLF, CBX1, BRD7, SNU13, GUK1, TALDO1, PSMC3, MYEF2, SMDT1, NHERF1, ISY1, COX6A1, DBI, SELENOW, HSP90AA1, IKZF2, SNRPB, CYFIP2, PRPF19, BTG3, HCFC1, BCL11B, NDUFB11, CD3D, CARHSP1, SNRPE, PIN4, EIF3K, HYOU1, HNRNPUL2, HMGN2, PTPN2, AP2B1, MRPS16, BIRC5, HNRNPUL1, TYMS, RABL6, PSMB2, SNRNP27, NUMA1, RCC2, CD84, RPS16, FRG1, EPHB6, C21orf58, EDF1, VAMP2, MZB1, SUMO2, NUSAP1, MCM7, KIF22, C12orf75, TRAPPC1, SNRPD1, CHD8, MRPS34, DAD1, CKS2, SRP14, CTCF, SMARCB1, NDUFA11, ATP5F1E, ANAPC15, SASH3, NUDC, NDUFA13, PFDN2, PSMA7, IL2RG, BEX1, ERGIC1, DRAP1, MINDY2, PCNA, TXNL4A, RNF181, ACAP1, UQCRQ, AURKB, KDELR1, MAPK6, ANP32B, HSPA5, ETS1, H2AX, STAM, PIN1, RPLP2, PHGDH, H4C3, WNK1, COX6C, ATP2A3, TUBA1A, GPR174, ATAD2, ANP32E, PRMT7, SEC61B, ROMO1, BSDC1, OTUB1, UBA52, TRIR, TTF1, ST13, TUBB4B, GAPDH, SLC7A5, SH2D1A, ILF3, PET100, MAP1A, MRPS21, GRAP2, JUN, PSMB7, PHPT1, GTSE1, ARL6IP1, CD82, DYNLL1, COX6B1, POLR2G, PTOV1, MZT2B, SMPD4, UBE2L3, DNAJB6, POLE, TACC3, HACD1, STOML2, FDFT1, SNRPD2, CD3G, PSMC5, NCAPD2, YWHAE, CENPL, ARHGDIA, KPNA2, ORC6, HMGCS1, SSRP1, RRP7A, CHD4, VPS37B, FDPS, C8orf33, EEF2, NCOR2, LRRC58, GTF3C5, SPINT2, RBM8A, PRC1, CYCS, PCLAF, PGPEP1, PGGHG, LAT, GLO1, TPX2, MANF, USP22, IK, GNAI2, ZAP70, CIAO2B, SYF2, PAFAH1B3, SERF2, NFATC2IP, DNAJC9, HPGD, LIME1, FADS1, SIX6, SREBF2, ATP5ME, PRDX5, TSTD1, FAU, SEPTIN1, H2AZ1, ANAPC11, PCNT, TCF7, UBA1, HNRNPA0, SIGIRR, SF3B5, PPIB, NHP2, COX5B, HDGF, DYNLL2, LSM4, ITGAL, CD7, ARF1, SLC38A2, RNF130, RPL18, TPI1, DNAJC8, VCP, ADAR, CCT3, BACC1, CAPG, MKI67, CLIC1, ETFB, BAG6, SUGP2, DYNC1LI1, ATXN2L, CCDC57, STMN1, DSTN, HDAC7, MLF2, ARHGDIB, YY1AP1, NDUFA3, CTNNBL1, CFL1, CLEC11A, TRA2B, ARHGAP32, CD96, PLIN2, RPSA, TOP2A, NDUFS8, RPS9, PALM2AKAP2, FBL, SNRPA, ATP5IF1, CHI3L2, TRMT112, CAMK4, RNASEH2C, GMFG, MFGE8, GLUL, HP1BP3, SURF4, RPL37A, SIVA1, NOP56, SPNS3, CENPV, PSMD8, KRT10, ACSF3, PGM2L1, CDK6, BBLN, FAAP20, DEF6, BAG1, SNRPF, TESPA1, PSMD2, TECR, PMF1, ATP5MC1, SLIRP, RHOA, RPN2, MFHAS1, ZBTB16, TOX, CCND3, MAD2L2, HM13, C12orf57, ELOB, AKT2, H3C2, NDUFS5, RANBP1, AP2A2, ILF2, ATP5MF, CUTA, MRPL4, PSMB3, ARPC4, RBM14, GNB2, CPT1A, TMEM160, UQCRH, ATP5F1B, NDUFB4, TMSB15A, BEX2, KDM5B, MCM4, SSR4

Column: 41467_2024_47866_MOESM4_ESM.xlsx-1_-_TALL-gene
Genes (477): SNRPF, SLIT1, DAZAP1, CYTH2, CKAP2L, BEX3, TMEM258, CDK6, GMNN, CUTA, SPINT2, TUBA1A, SMIM24, HDGF, ARL6IP1, CD3E, BRD7, HNRNPA0, MRPL16, CHCHD2, COX4I1, KRT1, H2AX, HMGXB4, ATP5MK, SQLE, PRC1, TFPI, PCNA, H3C2, PMF1, SIVA1, MYEF2, JUN, CDCA5, SMARCC1, CENPV, CHD4, POLR2I, KIF22, LEF1, MRPL51, RBBP4, PSMA7, MLEC, NUP50, TPI1, H1-3, ACAP1, GLO1, NUCB2, SERF2, GAPDH, HCFC1, U2AF2, PRKAR1B, NASP, NDUFA11, E2F3, HMGA1, MINDY2, DNAJC9, ATXN2L, MED12L, ATP5ME, ACADVL, FADS1, PET100, NUSAP1, HNRNPUL2, H2AZ1, IKZF2, AIP, COX6B1, UBA1, SMARCD1, ARMH1, NDUFB1, CSNK2B, GTF3C5, TMPO, SERBP1, ARF1, SNRPE, EEF1D, TRA2A, MYBL2, EZR, HACD1, TSTD1, TLE5, SNRPC, LSM4, CCDC124, VAT1, CKLF, PRMT7, MIF, NCAPH2, SNRPD2, NHERF1, RAD21, PFN1, CAPG, IDH2, KDM5B, STT3B, KRTCAP2, SET, MLF2, H4C5, ZNF445, NUDT1, FGFR1, C12orf75, RRM2, CREB3L3, RNASEH1, TECR, RHOH, MRPL57, COX6C, CCT2, FAM117A, UBL5, PSMB2, ATP5MC3, PAFAH1B3, TOP2A, CDT1, ELOVL5, SPRY1, PPP1R14B, AURKB, MFGE8, UBE2L3, IGFBP2, PPM1G, LRRC59, TOX, CALR, MKI67, PHPT1, CLIC1, EPHB6, MCM5, SURF4, RNASEH2C, CARHSP1, RUNX1, PCLAF, RNF168, IK, MYO1G, PPIB, C12orf57, ZNF521, GNAS, COX5B, SEC61G, PSMD8, ITGAE, GLUL, NDUFA3, AP2B1, ITM2A, RAB1B, FBL, SSR2, PLIN2, CFL1, KIF20A, ELOB, TALDO1, MCM7, CD84, PGD, PALM2AKAP2, H3-3A, MCM6, IL32, DNMT1, STMN1, GPR174, UQCR10, ETFB, UBE2I, HPGD, DDX39A, UBE2S, NHP2, ATAD2, BTG3, PTTG1IP, BEX2, KRT72, PSMB7, TRA2B, RBM14, SNRPD1, CENPL, DAD1, BIRC5, IP6K2, SCAI, XRCC6, NDUFA13, EEF2, PPM1A, SELENOW, TMSB15A, PTPN2, HNRNPM, COX6A1, JUND, RNF187, CYFIP2, SF3B2, PTTG1, PSMB3, DSTN, GNA15, VPS37B, TSPAN7, DLG1, IL2RG, H1-5, YBX1, CTCF, CALM2, MYO7B, UBE2G2, IGFBP5, LIME1, GADD45GIP1, UBALD2, ADA, ILF2, CBX1, NBAS, DNAJB6, MCRIP1, SOX4, HSP90AB1, YWHAQ, PTMA, SDF2L1, POLR2G, H1-10, CLEC11A, H4C3, MFHAS1, TRIR, TRIM28, ILF3, ETS1, SERTAD2, DYNLL2, KPNA2, HMGB2, NONO, PXDN, RAB11B, PPA1, WDR62, HSPA5, ZNF385D, NDUFS8, SUMO3, GALNT6, TSHR, NDUFS6, CDK5RAP2, WNK1, DDAH2, PRR11, ARHGDIB, NDUFB11, GPX4, HYOU1, MLLT11, UQCRFS1, FDPS, SUMO2, SPON2, BCL11B, STAT5A, PIN1, GRAP2, EMP3, SLC7A5, KRI1, ACTG1, CD3G, HMG20B, RFWD3, MZB1, LAT, SNRNP27, NDST3, DDB1, SNRPA, KIFC3, DBN1, GTSE1, SEPTIN6, SF3B5, MAL, PTP4A2, RNF130, BEX1, TAGLN2, CD6, SLC38A2, HSP90AA1, OCIAD2, SH2D1A, RPA3, ATP5MF, ATP5F1B, PGGHG, PRDX5, WDR6, CENPU, MYL6, CBFA2T3, YWHAE, BBLN, RABL6, MRPS16, SRSF2, CHEK1, PTPN7, PSMB6, UBC, GNAQ, HMGB1, NDUFS5, MRPS34, SMARCA4, MCM4, GATA3, EIF5A, SSRP1, HP1BP3, CKS2, PPP6R1, PITPNM2, SSR4, TCF7, DYNC2I2, TXN, SPTAN1, RTF1, CKS1B, YY1AP1, NCOR2, TUBA1B, LSM7, CD82, MAP1A, RANBP1, RPN2, MYL6B, HIRIP3, PRRC2A, ANAPC11, BRD4, TPX2, USP22, ZNRF1, ZAP70, CCDC167, TUBB, UBE2C, ALYREF, RHOA, SOD1, ENO2, RORB, ANAPC15, PPIA, GANAB, IRGQ, HNRNPAB, NUCKS1, NME4, NFATC2IP, GINS2, SLIRP, BCL7A, DRAP1, SNRNP70, BACC1, C21orf58, CCDC34, PSMC3, NDUFB4, POLD2, CCND3, P4HB, SNRPN, ZNF428, SIX6, BSDC1, SNRPB, RBM8A, ANP32B, CENPW, CTBP1, TYMS, ST13, LCK, SAMD1, NKX3-1, PFDN2, PTPRA, PSMD2, PCDH10, PCNT, DUT, PA2G4, CD3D, MAPK6, KHDRBS1, MAZ, CDCA4, H1-2, STAM, UBB, RNPS1, PRDX2, GSTP1, MRPL52, PHGDH, MAD2L2, CLSPN, MANF, GMFG, JPT1, CHAF1A, PFKP, CALM3, HMGCS1, SRP14, CAMK4, VCP, ATP2A3, FOXM1, ARHGAP32, NXF1, FDFT1, HMGN1, HMGN2, ZBTB16, TTF1, B3GNT2, CD99, PGM2L1, UQCRC1, SERINC5, DYNC1LI1, CHI3L2, CDK2AP2, NSD2, NCAPD2, NUDC, LDLR, SEC61B, COX8A, BUD23, MARCKSL1, PSMD7, C9orf78, GUK1, RALY, ANP32E

Column: 41467_2024_47866_MOESM4_ESM.xlsx-10_-_T-ALL-gene
Genes (545): TIMM13, CIB1, ENO1, AIF1, GNG5, RPL19, CUTA, VAMP5, PTOV1, PHPT1, KRT10, UBA52, SUMO2, ROMO1, ETFB, SIVA1, RPS15, RPL27, UBE2L3, AURKB, PRRC2A, ACTG1, EDF1, PSMD7, PSMB3, EZR, MARCKSL1, RHOA, STMN1, SNU13, KIF22, NDUFB1, ZNF385D, CRIP1, MYL6B, RPS2, PIN1, MCM5, POLR2L, RNF130, PRC1, OTUB1, NDUFB7, B3GNT2, NDUFB8, UQCRH, ATP5F1D, SURF4, LDHB, HSP90AB1, MYDGF, CKLF, COX5A, RPL29, PAFAH1B3, ZNRF1, VAT1, MCM7, C19orf53, LDLR, UBE2S, ZNHIT1, DAD1, RPL8, IL2RG, UQCRFS1, PTPRA, MRPL16, RPS24, TUBB4B, SNRPC, EIF3K, SNRPG, RNASEK, C1QBP, SMARCB1, H3-3A, COX5B, PTMA, DRAP1, UBE2C, CTNNBL1, GADD45GIP1, COX7A2, NDUFA2, RPL36A, ACAP1, EIF3G, BRD2, UXT, H2AZ1, NUDC, GNB2, RPS29, STAM, RPS12, RPL10A, DBI, MED12L, NDUFB2, ZBTB16, ECH1, PRDX5, FADS1, NDUFA1, PALM2AKAP2, SNRPF, CDT1, UQCR10, POLR2G, ATP5F1E, C8orf33, RALY, PPP4C, NICOL1, PRDX1, NME1, GALNT6, BACC1, SNRPD1, EEF1B2, DDX39A, TBCA, GNA15, PSMB4, PRMT1, SNRPB, RFWD3, CBFA2T3, RPL6, TYMS, PA2G4, JPT1, TMA7, RPA3, PPIB, MRPL52, UBE2I, FXYD5, RPS3, HMGN2, DYNLL1, BANF1, RAC2, RPS18, CIAO2B, LCK, RPL18, PIN4, CTCF, COPS9, PDAP1, FAM117A, CKS1B, RPL37, NDUFS6, AP2B1, RPL14, RPL22, BABAM1, NDUFB11, ATP5F1B, RPS7, SMIM24, PGGHG, PXDN, FRG1, SNRPD2, GTSE1, RPS28, HMGA1, CD3D, LSM4, CARHSP1, CALM3, BEX1, SELENOW, CAPG, RANBP1, TUBB, PFDN2, SF3B2, MCRIP1, H1-3, RPLP2, H1-2, SNRPA, WDR83OS, VPS51, SMARCA4, BBLN, RPL35, ELOVL5, SELENOH, MYL6, PTTG1IP, MZT2A, RNASEH2C, ADA, RPN2, TXN, MRPL4, ATP5IF1, RPS5, OST4, APRT, MYO7B, SF3B5, SERF2, TSTD1, BCAP31, ETS1, ATP5MC3, SPRY1, BUD23, RHOH, MAD2L2, UQCR11, SNRPE, RPS23, RPL36AL, PRDX2, PSMC5, PSME2, RPS11, TRIR, RPL18A, TRAPPC5, SSR4, RNPS1, DEF6, MLEC, RPL36, RPS9, MYBL2, BUD31, ATP5ME, FAAP20, AURKAIP1, CCND3, EPHB6, EIF3D, SAMD1, UBB, COX8A, MRPL51, RAB1B, ARPC4, METTL26, HM13, IDH2, TCF7, PGD, BLOC1S1, SRP14, PET100, RPLP1, SLC38A2, HMG20B, TRMT112, LSM2, COX4I1, PPDPF, RTF1, RPL30, BCL11B, HCFC1, SIGIRR, BTG3, BSDC1, PFDN5, HINT1, NXF1, CFL1, RPS6, ARHGDIB, TPI1, DDT, RPL37A, BRD7, MT2A, P4HB, EEF1D, RPL11, COX6B1, PSMA7, SDF2L1, MIF, NUSAP1, ARHGDIA, UQCRQ, ANP32B, PLIN2, IP6K2, TXNL4A, CD7, FIS1, FDFT1, ATP5MF, JUND, UQCRC1, CD6, SPINK2, SNRPN, SLC25A5, NCOR2, GSTP1, RPL7A, GMFG, BCL7A, HP1BP3, MAL, CD99, AP2S1, NDUFA13, MLF2, RPS27, VPS28, POLD2, PFN1, MAZ, COPE, SEM1, ATP6V0C, DDB1, C9orf78, NDUFA7, RPL38, ATP2A3, TUBA1B, HDGF, VPS37B, EMP3, CHI3L2, FDPS, RPS21, SPON2, HPGD, RPS25, RPL15, UBE2G2, NDUFV1, ARMH1, PGM2L1, YWHAE, ZAP70, COX6A1, TRAPPC1, ANAPC11, SOX4, TMEM160, RPL32, ST13, PHB2, RPS16, SNRNP70, MZB1, SLIRP, SEC61B, SUMO3, CBX1, RPS19, FBL, SAP18, CDK2AP2, SCAND1, RPS26, NDUFS7, HDAC7, SEC61G, NHP2, KRI1, CCDC167, RBM8A, GLO1, PPP6R1, GUK1, C12orf57, CSNK2B, NDUFS5, RPL13, TSPAN7, SOD1, CFDP1, CD3G, PPM1G, ITM2A, UBA1, HSPB1, RPL28, DDAH2, ZNF428, NAA38, FAU, ATP5MK, HNRNPM, IL32, PSMC3, RPL34, NDUFA11, RAN, BEX2, NFATC2IP, PTPN2, KDM5B, TLE5, TAGLN2, COXFA4, MFHAS1, CD81, SEPTIN1, RPL26, DYNLRB1, RABL6, TMEM258, ATOX1, RBX1, ATP5PD, RPL12, GPR174, NDUFS8, CALR, PPIA, MRPL57, TRA2B, COX6C, EEF1G, ANAPC15, SERINC5, CD3E, NUCKS1, UBXN1, TUFM, RAF1, TOX, RABAC1, CKS2, LSM7, RPS4X, RACK1, UBALD2, SH3BGRL3, RPS4Y1, MYO1G, SSR2, RAC1, BEX3, RPSA, YBX1, KRTCAP2, RPS8, STAT5A, MZT2B, EEF2, NME4, LAT, CCT7, RPL24, ELOB, TTF1, POLR2I, ATP5MC2, EIF5A, NOP53, NDUFA3, BIRC5, CHCHD2, ATP5MC1, RPL3, DYNLL2, MRPS34, DNAJC8, RPL41, UBL5, OCIAD2, RPS15A, ATP5PF, ATXN2L, RPL35A, COX7C, SASH3, EIF3J, CTBP1, GAPDH, HACD1, TMEM256, PTPN7, LIME1, CD82, ALYREF, DSTN, CHAF1A, AIP, GTF3C5, NSA2, UBC, RUNX1, RPL10, GPX4, TPX2, PPP1CA, CLIC1, JUN, SPINT2, PPP1R14B, DPM3, USP22, NEDD8, TUBA1A, ACADVL, TACC3, WDR6, MAPK6, C21orf58, VAMP8, PSMD8, NDUFB10, H1-10, TALDO1, NDUFB4, RPLP0, TRIM28, ATP5MG, RPS14, PSMB2, CLEC11A, HNRNPAB, C12orf75, NME2, SEPTIN6, PSMB6, SNRNP27, SH2D1A, SYF2, H3C2, SSRP1, H4C3, TECR, PRPF19, MRPS21, PSMB7, TBCB, BRK1, NUDT1, RPL39

Column: 41467_2024_47866_MOESM4_ESM.xlsx-11_-_T-ALL-gene
Genes (395): PSMC3, IGFBP2, HACD1, H4C3, MYL6, HSP90B1, TRIM28, PCDH10, H2BC9, GTF3C5, MSL2, DSTN, ZBTB16, SMC1A, PRRC2A, FUS, H1-3, FADS1, ALYREF, GSTP1, RTF1, ASPM, RBBP4, HSPA5, CD82, ITGA4, SF3B2, SMC4, GTSE1, LRRC58, CHAF1A, SAMD1, MYO1G, CXADR, NET1, SMIM24, PPP6R1, BEX1, ZNF445, H1-5, SEC61G, STMN1, NOP56, PTTG1, GRAP2, YBX1, USP1, UBC, HMGCS1, H1-4, RUNX1, MCM3, EPHB6, CENPE, CKAP2L, CAMK4, H2AX, MAD2L2, HNRNPAB, SERBP1, CENPV, PCNA, HNRNPH3, ARHGAP11A, RNF168, CIT, RHOA, MSN, HMGB1, CD3D, TMPO, BTG3, ATAD2, SREBF2, FDFT1, LMNB1, H3C8, IGFBP5, ZNRF1, BIRC5, RPN2, CDK2AP2, DLGAP5, LCK, SERINC5, SLTM, CCDC34, NDST3, MFHAS1, EZH2, LDHB, HMGN2, NCAPG2, RBM14, MCM4, AURKB, EIF3A, CBX1, SNRPA, RANBP1, COX6C, PXDN, ETS1, IP6K2, SNRPC, UBE2I, H3C4, WDR62, BUB1B, TMSB15A, NFATC2IP, C9orf78, TXNRD1, ILF2, VPS37B, KNL1, DYNLL2, CD99, TXN, DBN1, PEX5L, PPM1G, ARMCX3, SRP14, HPGD, RHOH, ORC6, ARHGAP32, IKZF2, CDCA5, MZB1, STAT5A, CDK6, LBR, CHD4, DDAH2, SELENOW, TUBA1A, HMGB2, NUP50, FAM117A, HMMR, PPM1A, SUMO3, GPR174, NASP, MAZ, RNF130, SUMO2, GNAQ, NSD2, UBE2T, HELLS, TRA2B, KIFC1, CYCS, SPRY1, KPNA2, BSDC1, CLSPN, RRM1, KIFC3, PTTG1IP, H2AZ2, GMNN, RAD21, NCOR2, PA2G4, ANP32E, SMC2, CLIC1, NUCKS1, RNPS1, PTMA, TOP2A, LEF1, SEPTIN6, PLIN2, PGGHG, C12orf75, RALY, IL32, HNRNPD, SOX4, BCL11B, SMC3, JUN, PCNT, SERTAD2, CD6, CTCF, TRA2A, PCLAF, E2F3, CENPF, PSMA7, HEXIM1, SNRPD1, GLO1, CLEC11A, VAT1, FDPS, COX6A1, MAPK6, CDK5RAP2, INCENP, CHI3L2, PTPN7, UHRF1, SET, ACVR2B, GALNT6, MLLT11, SIVA1, MED12L, DNMT1, BRD7, HNRNPR, DYNC2I2, NUCLEOLIN, TUBA1B, ANP32A, CD47, ARMH1, HMGXB4, HNRNPA0, ZAP70, MKI67, CDCA8, CENPL, YEATS4, PGD, TUBB, MYEF2, NUCB2, RFWD3, HJURP, MAL, MYBL2, CENPU, LIG1, HNRNPA1, NCAPD2, PALM2AKAP2, ATP2A3, H3C2, LRP12, ZNF521, NUSAP1, SH2D1A, ST13, TTF1, H2AZ1, RSRC2, TSHR, UBB, UBE2C, PAFAH1B3, CBFA2T3, DNAJC9, KDM1A, STAM, NCAPH, BEX3, PRC1, H3-3A, HDGF, HDAC1, CCND3, LDLR, SRSF2, AZIN1, TTC3, TFPI, MYO7B, GLUL, HNRNPUL2, ENO2, JPT1, CDT1, PPIB, YWHAG, IRGQ, TOX, ABCF1, KHDRBS1, ATXN2L, KRT1, PTP4A2, FBXO5, CD3E, USP22, PRR11, ILF3, MYH10, CCT2, KIF11, CD3G, BRCA1, STAT5B, YWHAE, GAPDH, HP1BP3, ZNF385D, SLIT1, NONO, LSM4, B3GNT2, SCAI, MANF, MAP1A, MRPL57, HDAC2, H4C5, CEP55, C21orf58, FGFR1, RBM8A, HIRIP3, DUT, GATA3, CEP70, CALR, DHFR, H1-2, DNAJB6, CTBP1, HSP90AA1, ITM2A, STT3B, TACC3, ANAPC11, CKS1B, ARL6IP1, CREB3L3, C12orf57, SPTAN1, NDUFS6, JUND, SIX6, DLG1, RRM2, RORB, TCF7, HMGN1, HSP90AB1, MCM5, GNA15, TIMELESS, ANP32B, ELOVL5, EZR, CKLF, MARCKSL1, SNRPE, KIF20B, TPX2, SQLE, PPIA, KIF22, HYOU1, MFGE8, DDX39A, HCFC1, CALM2, IL2RG, MIF, UBE2S, IDH2, KIF15, FOXM1, WNK1, HMGB3, JARID2, CTNNBL1, CARHSP1, SMARCA4, CSNK2B, LAT, TYMS, SSRP1, SKA3, SNRPB, SMARCC1, TRIM24, CAPG, TSPAN7, HNRNPM, COX8A, GNAS, DTL, MCM7, NKX3-1, CKS2, NUDC

Column: 41467_2024_47866_MOESM4_ESM.xlsx-12_-_Mono-gene
Genes (904): LILRA2, LILRA1, NLRP3, PRR13, SLCO3A1, KYNU, CLEC12A, DAZAP2, HERPUD1, GNAI2, CDC42, RPS27L, NCOA4, LY96, IQGAP1, MSRB1, CHMP1B, HMOX1, EIF4E3, FMNL1, IL13RA1, ATG16L2, ARL6IP5, DAPP1, P2RX7, TLR1, KDM1B, MSN, TGFBI, SMAP2, SNN, ATP6V0E1, TMSB4X, HVCN1, ANPEP, TUT7, NR4A1, ATP13A3, ARRB1, VAMP3, IVNS1ABP, CD93, RGS19, PRAM1, OAZ2, LGALS3, TLR2, OAS1, MXD1, PTAFR, CD1D, PDXK, CSTB, PPP1R9B, LGALS9, DPYD, MOB1A, RAB31, RASSF2, BNIP2, HBEGF, RASSF4, DENND10, TLE3, CANX, TNFSF10, VEGFA, CSRNP1, EAF1, ITPK1, AP1S2, GPR183, GLRX, CDA, ROGDI, IGSF6, GRN, CREG1, ADAM8, ATP2B1, ABR, SLC2A3, ATP6V1B2, MAN2B1, SLC6A6, LIPA, WAS, NLRP1, NDUFB5, SIGLEC7, PRNP, GIMAP4, ADA2, CKAP4, BLVRA, BCL2L11, MYO1F, PSME2, IRS2, IL10RA, SNX3, FGD2, EVI2A, METTL9, EHBP1L1, PPP1CB, RNASE6, FERMT3, ADCY7, S100A9, PSEN1, GIMAP1, GPSM3, CSF2RA, CD4, TKT, EMP3, SQSTM1, GSTO1, MBP, LACTB, RHOG, HADHA, CD58, CALM2, NFE2L2, GAA, ADAP2, MARCHF1, ATP6AP1, SMCO4, PTP4A2, PABPC4, CHP1, SPG21, SLC2A6, HLA-F, AGTPBP1, GPAT3, RNF19B, UBE2D1, SCO2, UBXN11, BNIP3L, GPCPD1, VSIR, SLC43A2, LITAF, QKI, CD302, CALHM6, RAB5C, SLC16A6, SH3BP5, MPP7, IFI30, DEFA3, MS4A7, TLR8, CSGALNACT2, TMEM205, MYO9B, ABI3, OGFRL1, S100A6, GABARAPL1, CAPZB, GNG10, PEA15, CD300A, OSBPL8, G0S2, STK4, BID, HLA-DMA, SULF2, ANXA2, GCA, SCPEP1, CCPG1, SOAT1, ASAH1, FUCA2, AKAP13, KLF3, MCL1, ZFAND5, CTSZ, ATP6V0A1, RPL21, CD300LB, SECTM1, LILRB3, EVI5, FNDC3B, RBP7, ADAM15, NAGA, EIF1, FAM133B, DAPK1, HEXB, RAP2B, OTULINL, RPS13, CXCL16, CPD, SLC25A24, MYL12A, NINJ1, IL10RB, CCR2, RNF144B, ITM2B, BST2, PTPN18, RBMS1, SYK, RAB7A, LCP1, RBPJ, CFD, TPM3, DDX21, ARAP1, OSTF1, PSTPIP2, SYNGR2, NADK, NR4A2, DDX5, TAX1BP1, TMT1A, SPI1, MT-CO1, TMSB10, USP3, TNFSF13, ABHD2, CSK, HCST, ANXA5, ANXA1, SULT1A1, ASAP1, ITGAM, LILRB4, PCBP1, RGS18, SLC15A3, CDC42EP3, HACD4, NEDD9, LRRFIP1, STAB1, PLXNC1, CD300LF, EREG, GNA13, SNX27, SAMSN1, IFNGR1, TRAPPC5, RAB1A, CYTH4, VCL, ATP6V0D1, LAMTOR1, NOTCH2, SNX2, YWHAB, RAB32, CAP1, TCIRG1, AGPAT3, WARS1, STMP1, RXRA, VIM, IER2, CAMKK2, CD52, CTNNB1, PGLS, JAML, IFITM3, YPEL2, CD44, HOOK3, ZNF267, TNFSF13B, VCAN, TPP1, AP5B1, HIPK3, NFKBIA, TYMP, ITGB2, QPCT, HLA-DQA1, ARL4A, CYTIP, CD63, CYFIP1, EIF3H, DOCK2, IRF5, ZBTB7A, HLA-DPA1, PKM, PLK3, HSD17B11, TMEM167A, C9orf72, LAMP2, ARPC3, LYPLA1, TM9SF2, TMBIM4, RGS2, PLXDC2, MTSS1, PLD3, PABPC1, SNX10, RELT, UPP1, RESF1, GNAI3, CCR1, SLC11A1, MYOF, HCLS1, GLIPR2, CDV3, MYADM, CLEC7A, S100A8, NFAM1, SSR1, PGD, EEA1, LILRB1, PRKAR1A, POR, TIMP2, RNF166, ENTPD1, HAVCR2, FGD4, SIRPB1, PPIF, MIDN, ATP6V0B, TXNIP, NCF2, DUSP3, SKAP2, SETX, IL1B, CFP, SERP1, ASGR1, MYD88, HK2, SHTN1, LRP1, MGAT1, DPYSL2, S100A11, CMTM6, ACTB, ICAM3, CDKN1A, S100A12, SH3BP2, ARF6, LST1, FBP1, STAT1, BCL2A1, MTPN, AKIRIN2, MEGF9, UBE2R2, CRIP1, SLC24A4, CPQ, STX11, CYBB, SGK1, PSAP, STAT2, LMNA, RGS10, TGFB1, AGTRAP, CORO1C, PDLIM5, SQOR, CPPED1, AHNAK, CHCHD10, TOMM7, ABCA1, MBOAT7, CTNNA1, TNFRSF10B, MNDA, HLA-B, C19orf38, ARL8A, PICALM, IL17RA, GLIPR1, AQP9, SERPINB6, CX3CR1, RAB5IF, OSCAR, PHACTR2, ATP5MJ, PLBD1, LILRA5, CSF1R, ZDHHC20, GABARAP, CD48, HRH2, TYROBP, GYG1, CYBA, FLOT2, CTSB, SEC14L1, RAC1, NAMPT, B4GALT5, CLEC4A, CAMK1, FOSB, ZFHX3, GDI2, PTPRJ, MAP3K2, FCGR2A, FTH1, CAPN2, RIPK2, DUSP6, GASK1B, PLEKHO1, RAB10, PPCS, LSP1, TNFRSF14, SERPINB9, TLR4, SERPINB1, HLA-DQB1, RHOQ, TMEM33, PECAM1, JUNB, PLEK, CRTAP, NBPF19, FCAR, RIOK3, BST1, NAIP, SLC31A2, VNN2, NFIL3, KCNE3, ATG3, KCTD12, ZYX, JDP2, RASGRP4, RAB3D, EMILIN2, CHST15, HLA-E, PLP2, CYB5R4, CORO1A, CYRIA, HK1, MOB3A, PPP1R15A, RNASEK, DOK2, FOXO3, FCGRT, SPTSSA, CASP1, DOCK5, SNX30, PTPN12, PTGS2, HLA-C, RIN2, CYRIB, GNS, KLF4, SH3KBP1, ARPC5, ZSWIM6, TBXAS1, ARHGAP30, HIF1A, MVP, ZDHHC7, ZBTB43, MGST1, B4GALT1, PIK3AP1, ADAP1, KLF2, NACA, SCLT1, C5AR1, LPGAT1, CYP1B1, MT-ND1, COTL1, NRGN, THEMIS2, KDM6B, GRINA, MAP3K1, RIN3, TAGAP, SLC66A3, ZNF385A, CD55, CD83, TOM1, RAP1A, SH2B3, LIMS1, DSE, CNPY3, LYN, RAB8B, SEPTIN9, TBC1D9, ARLN, ATP6V1G1, M6PR, BLVRB, LFNG, CD163, OTUD1, CD300E, EEF1A1, APAF1, LYST, ATP11A, CTBS, NICOL1, NACC2, KLF10, EVI2B, KIAA0930, LAP3, RNF149, ADGRE2, CTSH, LRRK2, SLC25A6, PNRC1, CD36, LGALS2, ATP1A1, SMAD7, DMXL2, CTSA, HIGD2A, SIGLEC10, S100A4, RASGEF1B, NCF1, MAP3K3, TREM1, SOD2, DOCK8, STK10, PRMT2IP, CMIP, TMBIM6, BACH1, MCOLN1, DUSP1, ATG7, SLC7A7, CD68, ZFP36, CPVL, UBL3, RASSF3, APOBEC3A, ESRRA, MFSD1, JAK2, TANK, MALT1, APLP2, CHMP4B, RNPEP, LAMTOR4, CD86, NOP10, ACTR3, FES, LYZ, SLC8A1, FXYD5, PRKCD, KLF11, CREB5, MAP2K3, ACAP2, LCP2, AGO4, CAPZA2, PTPRC, PNPLA8, REEP5, P2RY13, RP2, IER3, IER5, CD37, TRPS1, UQCRB, UNC93B1, STXBP2, NUMB, TTYH3, CAST, APOBR, CLEC4E, ZNF106, BZW1, NFKB1, POU2F2, CCNY, RARA, CTSS, TFEC, IRAK3, CARD16, SELPLG, ATP6V1F, EPB41L3, ZEB2, CD33, PLSCR1, TET2, CMTM3, ALDH2, C1orf162, HLA-A, CTSD, RHOA, RPL7, NUDT16, ADGRE5, MAFB, MAP1LC3B, SOCS3, FLNA, LY86, SNAP23, MARCKS, NABP1, PFDN5, LRRC25, SDCBP, ACSL1, TMEM154, NAAA, PRKAG2, SERPINA1, HSBP1, CNIH1, MX2, OAZ1, GCH1, FCER1G, RNH1, EIF3E, RHOB, ALOX5, LGALS1, CIMAP1B, ACSL4, SAMHD1, IFITM2, ARPC1B, TSPO, TPT1, RALB, BASP1, PREX1, PDCD6IP, PLEKHO2, IQSEC1, SERINC1, MYL12B, EIF3L, XAF1, LAPTM4A, KDM7A, GPBAR1, FPR1, LILRB2, STK17B, BTG1, BRI3, CTDSP1, PFKFB3, AP2S1, FYB1, FKBP15, SH3BGRL, WDFY3, FOSL2, HLA-DPB1, FAM120A, DPEP2, TES, CD74, RCBTB2, ARRB2, SUPT4H1, SIPA1L1, ZFYVE16, CCDC69, EFHD2, ACER3, SEMA4A, GBP2, LILRA6, ARHGAP26, AIF1, HNMT, NPC2, ATOSB, FCN1, FTL, RIPOR2, THBS1, ATP1B3, OSBPL11, BHLHE40, FGR, SUSD6, CSF2RB, MBD2, CFLAR, SELL, PPT1, PLXNB2, IL6R, SIRPA, PLEC, GLUD1, HLA-DRB1, HLA-DRA, TLN1, PTPN6, SLA, CD14, ID2, PSMB10, PPM1F, NFKB2, SH3BGRL3, ZNF467, FGL2, SIGLEC14, CDC50A, ITGAX, SEC11A, MEFV, POLE4, CSTA, PYCARD, RPL23, TRIB1, LPCAT2, EIF2S3, DENND5A, HLA-DMB, PXN, PRELID1, SAT2, LPAR6, BCL6, RNASET2, ZFP36L1, PDK4, CASP4, NAGK, VMP1, GADD45B, ZBTB7B, VASP, S100A10, PAK1, XRN2, PARP8, SRGN, FOS, AHR, RNF13, ITPRIPL2, GAS7, ALDH3B1, SLC16A3, PYGL, CNBP, FBXL5, TMED5, ATP5F1E, TMEM50A, MPEG1, TK2, GPR65, TNFAIP2, PLAUR, LTBR, ERP44, RTN3, AOAH, PID1, MT-ND2, TMEM170B, PILRA, ATP6V0C, SPOPL, GM2A, IFNGR2, MAPKAPK3, RHBDF2, LTA4H, GRB2, CAPZA1, CSF3R, HK3, CEBPD, SCIMP, CR1, CST3, MICAL2, ACTR2, NPTN, GRK3, NFKBIZ, PGK1, STAT6, CEBPB, TIMP1, MAP3K8, PIM3, SNX18, HCK, TMEM127, MS4A6A, PRCP, RILPL2, PLCB2, TNFRSF1B, ATP6V1A, PPM1M, RNF130, SAT1, MANBA, NHSL2, CCNI, RASSF5, UBA52, ATXN1, PRKACA, ATP6AP2, MCTP1, B2M, FKBP1A, CPEB4, PTPRE, GNG5, RBM47, CAPNS1, NRG1, LAPTM5, METRNL, GHITM, RAB27A, MAP2K1, SIRPB2, CD53

Column: 41467_2024_47866_MOESM4_ESM.xlsx-13_-_T-ALL-gene
Genes (675): SOD1, RALY, IDH2, NDUFS8, RHOG, TRPC4AP, POLE, PALM2AKAP2, RABL6, GLUL, LGALS9, ATP5MF, SLIT1, GNAQ, RAB11B, PSMA7, RPS21, AKR1A1, CREB3L3, NDUFA6, ETFB, NSD2, PSMD14, GRAP2, LAT, SLC38A2, OTUB1, HPGD, SIL1, TRIR, SELENOW, RNASEH1, UBE2C, AKT2, FDPS, MANF, CENPV, PFKP, LSM2, FMNL1, JUN, PTBP1, CSNK2B, B3GNT2, TUBA1A, DDX39B, RPS28, PPP2R1A, GDI1, DRG1, SMDT1, TRAPPC5, PRC1, ICAM2, COX6B1, CDT1, SNRNP200, HM13, PRPF19, MAD2L2, MIEN1, RPS29, LRRC58, NDUFA13, CIB1, CCDC124, CFL1, MLEC, NSUN5, MZT2A, ENO2, GMFG, IL32, CAMK4, HCFC1, RPL18, RNF187, ARPC4, UBA52, SPINT2, AURKAIP1, GTSE1, COX5B, KRT10, BLOC1S1, PSME2, VCP, EZR, SREBF2, COPE, GALNT6, GANAB, AIP, COX7A2, FPGS, C12orf57, NDUFA11, LIME1, CCDC167, STAT5B, UQCC2, PTMA, MRPL57, VAMP5, TRA2B, CD99, COX6A1, RNF167, LCK, CCT7, ANP32B, EIF3K, WDR6, CTBP1, ZBTB16, IKZF2, SSR4, NELFE, TSPAN7, NDUFV1, DPM3, NUDT1, COX7C, UBE2L3, DNAJC9, CHCHD2, PRDX2, C19orf53, TDG, CCND3, KCNAB2, PRMT7, BAG1, PTPN2, YBX1, PSMB7, KDM5B, SMARCA4, RBM14, PTPRA, CD3G, EDC4, YY1AP1, CNN2, FAM117A, AP2A2, OCIAD2, PIN4, KPNA2, TTF1, HNRNPAB, VGLL4, ANAPC11, PHPT1, UQCRH, UBA1, COX8A, PTTG1, FARSA, SSRP1, PMF1, CUTA, DYNC2I2, MCM2, MFHAS1, TAGLN2, EDF1, PSMA6, FAAP20, BIRC5, ZNF445, PPA1, MZB1, TMSB15A, STAT5A, CAPG, PGGHG, MARCKSL1, U2AF2, ADA, CD3E, RPL37A, FAM53C, ILF2, TXN, SERF2, UQCRFS1, ROMO1, RACK1, H4C3, ATP6V0B, KRTCAP2, SNRPA, UXT, RPSA, RANBP1, NDUFA3, PSMD11, CD82, LSM4, NELFA, MRPL51, NAA38, DYNC1I2, BUD31, LRRC59, FGFR1, ATP5F1B, PPIB, BACC1, MCM4, RAVER1, COPS6, MAL, SPTAN1, BSDC1, CDKN2D, RRP7A, PPDPF, RPL19, PHGDH, MYO1G, RCC2, ATP5ME, RAC2, BUD23, NICOL1, SNRPF, ACADVL, CCT3, BEX2, TIMM13, RPL24, CKS1B, MYDGF, USP22, ARHGAP32, TUBB4B, HDGF, SLIRP, PXDN, H3-3A, CYFIP2, GPR174, DSTN, ZNRF1, ATP5MC1, CKLF, PGPEP1, ANAPC15, KRI1, SMIM24, ATP5MC2, GADD45GIP1, NFE2, MRPL52, H3C2, CMSS1, PPP6R1, RAB1B, TBCB, LDLR, WASF2, POLR2G, NUSAP1, TRMT112, TPI1, MRPL22, FAU, WDR62, EEF1G, HMGA1, MYL6, HINT1, MVD, CD84, COX4I1, IGFBP2, CBFA2T3, PRR11, PPIA, DNAJC7, VAMP8, RPS5, TSTD1, HNRNPM, HNRNPA0, ALYREF, ELOVL5, DAD1, RORB, WBP1, PTOV1, UBL5, VPS28, POLR2F, SEC61A1, POLR2L, ATOX1, SIX6, CENPL, VPS37B, SH2D1A, HDAC7, TLE5, TIMM44, ZNHIT1, FADS1, IGFBP5, DBI, RPS15, RBM8A, LSM7, STIP1, GPS2, NDST3, MIF, TCF7, MZT2B, EPHB6, PPP1R14B, CD6, ZAP70, RPLP2, ETS1, TMEM160, FDFT1, ACTR1A, ISY1, POLD2, ITM2A, UBB, SMPD4, HYOU1, SNRPD2, H2AZ1, PSMD8, RPS16, UQCRC1, PSMC5, SNRPB, SNRPC, MYL6B, PRMT1, GINS2, MRPS34, FADS2, TRIM28, DPF2, TMA7, AURKB, ORC6, RPLP1, BABAM1, FBRS, DBN1, CD7, SF3B5, EEF2, UBE2I, MED12L, ARHGDIA, RFWD3, KRT72, POLDIP3, FOXM1, PAFAH1B3, CALM3, TALDO1, UBE2S, SMARCC1, TOX, RHOH, NFATC2IP, ATXN2L, SPON2, KIF22, PHB2, AP2S1, CLEC11A, SUGP2, NDUFB2, HSD17B10, NDUFA2, ZNF385D, PRKAR1B, ATP5MK, CUEDC2, TUBA1B, VAMP2, CDK6, GTF3C5, RPN2, CLIC1, CKS2, HSP90AB1, PPP1CA, UQCR10, CLPP, NDUFB10, AIF1, XRCC6, NDUFS7, NHERF1, GNA15, SEC61G, ZNF428, KIF20A, CDK2AP2, RPL35, DYNLL2, NDUFS6, GTF3A, TXNL4A, PABPN1, EFTUD2, RAC1, STUB1, RPL28, NME1, ELOB, GUK1, UBE2G2, VPS51, SERINC5, DRAP1, PET100, FBL, NDUFS3, PITPNM2, SEM1, CD3D, JPT1, SZRD1, PIN1, JUND, NOTCH1, GPX4, TMEM258, ECH1, NDUFA1, ATP6V0C, RAD9A, GNAI2, RTF1, MCM7, STIM1, SNRNP27, SUMO3, ITGAE, RPS27, PPHLN1, ATP5F1E, KLHL23, RNF130, MYEF2, ADRM1, SNRPE, SQLE, RPL36, SCAND1, KIFC3, JARID2, NDUFS5, NDUFB1, SIGIRR, BCAP31, SRSF2, BRD2, EEF1D, SNRNP70, SF3B2, TYMS, NUDC, ADAR, NAA10, HACD1, DLG1, NDUFA7, ORAI2, DDAH2, ATP5PO, SLC7A5, MRPS16, RAB37, AP2B1, SURF4, BBLN, C8orf33, H1-2, BTG3, RPL7A, GAPDH, C12orf75, UBALD2, P4HB, BANF1, SYF2, USP11, NSMCE1, MFGE8, NDUFB7, NOP53, HMGCS1, SNU13, NAPA, SPRY1, MRPL4, CFDP1, SASH3, RBBP4, CXXC1, MCM5, DDX39A, ZNF136, C21orf58, CTCF, ENO1, PGM2L1, CALR, MYBL2, RABAC1, RPL10, BSG, BEX1, EIF3B, EMP3, STMN1, STAM, SIVA1, DEF6, SAMD1, NUCKS1, PSMB6, BRD7, SH3BGRL3, CIAO2B, MAP1A, RHOA, PGD, EIF5A, SPNS3, PFN1, PSMD2, SELENOH, IRGQ, JTB, STT3B, NCAPH2, PGP, PPP4C, RNASEH2C, CBX1, CCDC34, NDUFB11, POLR2I, OST4, METTL26, CDCA4, DYNLL1, RNASEK, MYO7B, PSMB2, ARHGDIB, IP6K2, ACAP3, PCLAF, TLE3, DDB1, MCRIP1, CYTH2, RNPS1, NDUFB4, HMG20B, CHI3L2, BRK1, ARMH1, MAX, PFDN2, SMARCB1, UQCR11, SEPTIN6, EIF4A1, A1BG, PRRC2A, SDF2L1, EVL, RNF181, EIF3G, SPSB3, NDUFB8, RUNX1, TUFM, COPS9, DDT, NME4, E2F1, RPLP0, NEDD8, BEX3, KRT1, LBH, CCS, H2AX, CRIP1, NHP2, C9orf78, ARHGAP4, COXFA4, HSPA9, CHAF1A, CD81, H1-10, GLO1, ERGIC3, PTTG1IP, ACAP1, ACSF3, WIPI2, PRDX5, R3HDM4, ATP5IF1, PSMC3, DTYMK, ATP2A3, IL2RG, TECR, SNRPD1, RPA3, RPL8, PPM1G, SEC61B, MLF2, BAG6, PCNA, TUBB, NBAS, SEPTIN1, PSMB3, MT2A, SOX4, FRG1, SRP14, SMARCD1, DUT, NENF, GSTP1, ATP5MC3, PTPN7, KCNK6, CDK5RAP3, MAPK6, PA2G4, COX6C, SSNA1, RPS9, SSR2, BRMS1, BCL11B, NXF1, GNB2, PLIN2, MAZ, TRAPPC1, CARHSP1, MINDY2, ARL6IP1, MRPS21, BCL7A, UQCRQ, NCOR2, SNRPN, VAT1, UBC, ACTG1
